Paper: PMC2683062
Gene lists read by software from the paper's tables and supplementary files (Rummagene). Names were converted to human gene symbols, whatever the organism studied; row order is not kept.

Column: humu0028-0441.nxml--Unnamed_0
Caption: or less simple demography, i.e., effects due to population growth, bottleneck, or population structure. **Table 2**  Neutrality Tests*BTN3A2CCNDICDC25ACDKN2AGPX2GPX3GSTM3GSTPIHDACIHTR2AII1AMICASKP2SMAD4TGFBI
Genes (11): TGFBI MICA SMAD4 CDKN2A HTR2A BTN3A2 CDC25A GPX2 GPX3 GSTM3 SKP2

Column: humu0028-0441-SD1.doc-0-Gene_Symbol
Caption: Supplementary **Tables S1**
Genes (28): SKP2 HTR2A GPX2 SMAD3 HDAC1 CDKN1A GSTM3 GSS FEN1 FGB TFDP1 SMAD4 BTN3A2 CCND1 GSTP1 IL1A MICA CAT CDKN2A RB1 CDC25A TGFB1 CCNE1 GSTM4 CX3CR1 E2F1 GPX3 CDKN1B

Column: humu0028-0441-SD1.doc-1-Segment_name
Caption: Supplementary **Tables S1**
Genes (24): GSS GPX3 CX3CR1 CDKN1B HTR2A TGFB1 CCND1 CDC25A FGB FEN1 TFDP1 CDKN2A SKP2 RB1 GSTM4 E2F1 SMAD3 GSTM3 SMAD4 MICA GSTP1 CAT HDAC1 GPX2

Column: humu0028-0441-SD1.doc-5-CDC25A
Caption: Supplementary **Tables S1**
Genes (5): CDC6 CDC7 SEPTIN7 FBXW7 CDC5L

Column: humu0028-0441-SD1.doc-7-CDKN1b
Caption: Supplementary **Tables S1**
Genes (7): CCL16 CCL20 CCL13 CCL21 CCL23 CCL18 CCL19

Column: humu0028-0441-SD1.doc-29-Gene_segment
Caption: Supplementary **Tables S1**
Genes (7): CDKN1B FEN1 GSTP1 GPX3 CX3CR1 IL1A GPX2
